Paper: PMC12613471
Gene lists read by software from the paper's tables and supplementary files (Rummagene). Names were converted to human gene symbols, whatever the organism studied; row order is not kept.

Column: 12967_2025_Article_7274.nxml-Table_1-Gene
Genes (5): CD274, GAPDH, IL10, TGFB1, TRIML2
